Paper: PMC9237123
Source: Rummagene, which extracts columns of genes from supplementary tables. Genes are given as human symbols even where the study used another organism, and not in the table's order.

Column: 41598_2022_14418_MOESM6_ESM.xlsx-SKBR3_CS_glyco_quant-Gene_name
Caption: analysis of the cell-surface glycoprotein ST vs. SF cells (i.e., 581 proteins). Supplementary Data **S6**  Supplementary Information 6
Genes (577): AAK1, ABCB6, ABCC1, ABCC10, ABCC11, ABCC2, ABCC3, ABCC5, ACADVL, ACBD3, ACTN1, ACTN4, ACVR1B, ADAM10, ADAM15, ADAM17, ADAM9, ADCY2, ADCY6, ADCY9, ADGRE2, ADGRG1, ADGRG6, ADGRL1, ADGRL2, ADIPOR1, AFDN, AGK, AGRN, AHCYL1, ALCAM, ALPP, AMIGO2, ANK3, ANKS4B, ANO1, ANO6, ANXA4, AP1B1, AP2B1, APLP2, APMAP, APP, ARFGEF2, ARL1, ARL6IP5, ATP1A1, ATP1A2, ATP1A4, ATP1B1, ATP1B3, ATP2B1, ATP2B2, ATP2B4, ATP5F1A, ATP5F1B, ATP6V0A4, ATP7A, ATP8A1, ATP8B1, ATRN, AUP1, B4GALT1, BACE2, BAIAP2, BCAM, BDKRB2, BMPR1A, BMPR2, BSG, BST2, BTN2A1, BTN3A1, CA12, CADM1, CALR, CANT1, CAP1, CAPN2, CAPNS1, CAPRIN1, CARMIL1, CASK, CCT4, CCT8, CD151, CD274, CD276, CD302, CD320, CD40, CD44, CD46, CD47, CD55, CD58, CD59, CD63, CD81, CD82, CD9, CD99L2, CDC50A, CDC50B, CDCP1, CDH5, CDIPT, CEACAM6, CELSR1, CELSR2, CEMIP2, CFL1, CHRM1, CILK1, CKMT1A, CLDN3, CLDND1, CLPTM1, CLSTN1, CLTC, CLU, CNNM2, CNNM3, CNNM4, CNTN1, COMT, COPA, COPB1, COPG1, COPG2, COQ5, COQ6, COQ7, COX5A, COX5B, CPD, CPM, CPNE1, CPNE3, CPT2, CROCC, CSF1R, CTNND1, CTSZ, CTTN, CX3CL1, CXADR, CYFIP1, CYFIP2, DAG1, DAGLB, DBNL, DCBLD2, DCXR, DDR1, DDX3X, DIAPH1, DLD, DLG1, DLGAP4, DOP1B, DSC2, DSG2, ECE1, EEF1A1, EFNA1, EFNB1, EFNB2, EGFR, ELAPOR1, ENAH, ENG, ENO1, ENO2, ENPP1, ENTPD1, ENTPD2, EPCAM, EPHA1, EPHA2, EPHA4, EPHA5, EPHB1, EPHB2, EPHB3, EPHB4, EPN1, EPPK1, EPRS1, EPS15, EPS15L1, EPS8L2, ERAL1, ERBB2, ERBB3, ERBB4, ERBIN, ERO1A, ERP29, ERP44, ESAM, ESYT1, ESYT2, EWSR1, EZR, F11R, F3, FAM234A, FARP1, FAT1, FGFR2, FGFR4, FLNA, FLNC, FLOT2, FLVCR1, FOLR1, FREM2, FZD1, G6PD, GAPVD1, GBA1, GBF1, GGT1, GIPC1, GLG1, GNA13, GNAI2, GNAI3, GNAS, GOLPH3, GOT2, GPNMB, GPR39, GRB7, GSDMA, GSR, HGS, HK1, HK2, HLA-B, HLA-E, HM13, HMCN1, HNRNPK, HNRNPU, HSP90AA1, HSP90AB1, HSPA5, HSPA8, HSPD1, ICAM1, ICOSLG, IFNAR1, IFNGR1, IGF1R, IGF2R, IGSF3, IGSF8, IL10RB, IL17RA, IL17RC, IL1RAP, IL6ST, INSR, IQGAP1, ITGA1, ITGA2, ITGA3, ITGA5, ITGAV, ITGB1, ITGB2, ITGB5, ITGB6, ITM2B, JAK1, JUP, KCNN4, KDF1, KIF1B, KITLG, KRT1, KRT10, KRT18, KRT4, L1CAM, LAMP1, LAMP2, LANCL1, LDLR, LGALS1, LGR4, LIMA1, LIPH, LMAN2, LMBRD2, LNPEP, LPCAT1, LPCAT2, LRBA, LRIG1, LRP6, LRP8, LRPAP1, LRRC1, LRRC26, LRRC8A, LRRC8D, LRRC8E, LSR, LY75, LYPD3, MACF1, MARCKSL1, MCAM, MET, MFAP3, MFAP3L, MFSD2A, MISP, MMP15, MMP24, MPP7, MPZL1, MST1R, MTOR, MUC1, MUC16, MYH10, MYO1C, NBEA, NCEH1, NDRG1, NDUFV1, NECTIN1, NECTIN2, NECTIN4, NEO1, NHERF1, NHERF2, NIBAN2, NOTCH1, NOTCH2, NOTCH3, NPTN, NRAS, NRP1, NT5E, NUBP2, NUCB1, NUCB2, NUP155, NUP205, NUP93, OCLN, ORAI1, P2RY2, P2RY6, P4HB, PANX1, PATJ, PCDH1, PCDH7, PDCD6IP, PDIA3, PDIA4, PDIA6, PDLIM5, PGAP6, PGRMC1, PHKB, PIEZO1, PKP3, PLCD3, PLEC, PLOD1, PLOD3, PLPP2, PLPP3, PLXNA1, PLXNA2, PLXNA3, PLXNA4, PLXNB1, PLXNB2, PLXNB3, PLXNC1, PNPT1, PODXL, PON2, PREX1, PRKCA, PRKCD, PRNP, PROCR, PROM2, PRPH, PRSS8, PTGFRN, PTK7, PTPN1, PTPRA, PTPRE, PTPRH, PTPRJ, PTPRK, PTPRS, PTPRU, PVR, QSOX2, RAB10, RAB11A, RAB13, RAB18, RAB21, RAB25, RAB29, RAB35, RAB3A, RAB3C, RAB3D, RAB4A, RAB5A, RAB5B, RAB5C, RAB7A, RAB8A, RAB9A, RAC1, RALA, RALB, RAP1B, RDX, RELL1, RETSAT, RGMB, RHBDF2, RHOG, ROBO1, RP2, RPSA, RRAS, RRAS2, RTN4, S100A6, S100A8, S100A9, S100P, SCARB1, SCRIB, SDC1, SDC4, SDF4, SDHA, SDHB, SEC13, SEC23B, SEC24C, SEC31A, SECTM1, SELENBP1, SEMA4D, SEMA7A, SIDT2, SIGLEC6, SLC12A2, SLC12A7, SLC12A9, SLC16A2, SLC16A3, SLC19A1, SLC19A2, SLC1A4, SLC1A5, SLC20A2, SLC23A2, SLC26A2, SLC26A6, SLC29A1, SLC29A2, SLC2A1, SLC2A12, SLC2A13, SLC2A3, SLC30A1, SLC31A1, SLC36A1, SLC38A1, SLC38A2, SLC39A14, SLC39A6, SLC3A2, SLC44A1, SLC46A1, SLC4A10, SLC4A11, SLC4A7, SLC52A2, SLC67A1, SLC6A6, SLC7A1, SLC7A2, SLC7A5, SLC7A6, SLC9A1, SLC9A7, SLCO4A1, SMAGP, SMPDL3B, SNAP23, SORL1, SORT1, SQLE, SRC, STAM2, STEAP4, STIM1, STOML2, STXBP3, SUSD2, SYNE2, SYNGR2, SYNM, SYT1, SYTL1, SYTL4, TCAF2, TES, TFRC, TGFB3, TGFBR1, TGOLN2, THBD, THBS1, TIMM44, TLN1, TLN2, TM9SF2, TMED1, TMED10, TMEM184A, TMEM63A, TMEM63B, TMEM63C, TMEM65, TMX3, TNFRSF10A, TNFRSF10B, TOR1A, TPBG, TPR, TRPM2, TRPM4, TSPAN14, TSPAN15, TYRO3, UBQLN1, ULBP2, ULBP3, UNC13B, UNC13D, UNC5B, UQCRC1, UQCRC2, USP9X, VAMP3, VAMP7, VAMP8, VAPA, VASN, VCL, VIPR1, VTCN1, YES1, YIPF3, ZDHHC5

Column: 41598_2022_14418_MOESM1_ESM.xlsx-DB-HPA_Cell_Atlas
Caption: and two public resources, i.e., UniProt16 and the Human Protein Atlas (HPA)17,18 (Supplementary Data **S1**)  Supplementary Information 1
Genes (2037): AADAT, AAK1, ABCA12, ABCA7, ABCB1, ABCB11, ABCB4, ABCB6, ABCC1, ABCC3, ABCC4, ABCC5, ABCC6, ABCG2, ABHD3, ABI1, ABLIM3, ACIN1, ACKR3, ACLY, ACOT13, ACOT9, ACTN1, ACTR10, ACTR6, ADA, ADAM10, ADAM12, ADAM22, ADAM28, ADAM33, ADAMTS1, ADAMTS2, ADAMTSL4, ADAP1, ADCK5, ADD1, ADD2, ADGRB2, ADGRD1, ADGRG2, ADGRG7, ADGRL2, ADH1A, ADH1B, ADH1C, ADH7, ADK, ADORA1, ADRA1B, ADRM1, ADSS2, AFAP1L2, AFDN, AFG1L, AGER, AGRN, AHNAK, AHNAK2, AIFM2, AKAP10, AKAP11, AKAP12, AKR1B10, AKR1B15, ALDH3A1, ALK, ALOX15B, ALOXE3, ALPI, ALPP, AMACR, AMDHD1, AMER1, AMER2, AMIGO2, AMOT, AMOTL1, AMOTL2, AMPH, ANK2, ANK3, ANKEF1, ANKFN1, ANKIB1, ANKLE2, ANKRA2, ANKRD13A, ANKRD35, ANKRD42, ANKRD45, ANKS1B, ANO1, ANO10, ANO2, ANO6, ANPEP, ANXA1, ANXA13, ANXA2, ANXA3, AP2M1, APBB1, APBB1IP, APC, APLP1, APMAP, APOC3, APOD, APOLD1, AQP1, AQP10, AQP3, AQP4, AQP5, ARAP1, ARF1, ARHGAP18, ARHGAP19, ARHGAP21, ARHGAP22, ARHGAP23, ARHGAP24, ARHGAP28, ARHGAP29, ARHGAP33, ARHGAP36, ARHGAP40, ARHGAP9, ARHGDIG, ARHGEF1, ARHGEF11, ARHGEF12, ARHGEF15, ARHGEF26, ARHGEF28, ARHGEF40, ARHGEF5, ARID2, ARID4A, ARID5B, ARK2C, ARL13A, ARL15, ARL4C, ARMC12, ARMCX5, ARPC1A, ARPC5, ARRB2, ARRDC4, ARVCF, ASAP1, ASB5, ASGR1, ASGR2, ASH2L, ASIC1, ASIC4, ASPM, ASPSCR1, ATG13, ATG3, ATG7, ATIC, ATOX1, ATP10D, ATP12A, ATP13A3, ATP1B3, ATP23, ATP2B1, ATP2B4, ATP2C2, ATP6V0A2, ATP6V1H, ATP8A2, ATP8B1, ATXN10, ATXN3, ATXN7L3, AVEN, AVPI1, AXIN2, AXL, B2M, B3GALT2, BACE1, BAG3, BAIAP2, BAIAP2L1, BANK1, BASP1, BBOF1, BCAR1, BCAR3, BCL2L12, BCORL1, BCR, BDKRB2, BEND6, BFSP1, BFSP2, BICD2, BIN2, BLNK, BLVRB, BMPR2, BMX, BOC, BOLL, BORCS5, BRK1, BRPF1, BRSK1, BSDC1, BST2, BTK, BTN2A1, BTRC, BZW2, C10orf90, C11orf42, C11orf52, C12orf76, C14orf93, C17orf58, C18orf21, C1QBP, C1orf54, C1orf74, C2orf72, C3orf38, C8orf33, C9orf153, CA14, CA9, CABLES2, CACNA1E, CACNG4, CADM1, CALCRL, CALD1, CALML5, CALN1, CAMK2A, CAMK2B, CAMK2D, CAMK2G, CAP2, CAPS, CASKIN2, CASP4, CAST, CAV3, CAVIN1, CAVIN2, CAVIN3, CAVIN4, CBY2, CC2D1A, CCBE1, CCDC107, CCDC112, CCDC124, CCDC136, CCDC15, CCDC154, CCDC170, CCDC24, CCDC28A, CCDC59, CCDC62, CCDC66, CCDC69, CCDC8, CCDC83, CCDC85C, CCDC93, CCDC97, CCNT2, CCNYL1, CCR3, CCR4, CCT3, CD109, CD163, CD164L2, CD200R1, CD226, CD248, CD274, CD2AP, CD300A, CD300LB, CD33, CD34, CD37, CD38, CD3E, CD3G, CD4, CD44, CD46, CD47, CD48, CD79B, CD81, CD84, CD86, CD8A, CD8B, CD9, CD93, CD99L2, CDAN1, CDC42EP1, CDC42EP3, CDC42EP4, CDC42SE1, CDCA4, CDH1, CDH13, CDH15, CDH17, CDH2, CDH26, CDH3, CDH4, CDH5, CDH6, CDH8, CDIPT, CDK16, CDK5, CDK5RAP2, CDK7, CDRT15, CDV3, CEACAM5, CELSR1, CEP15, CEP162, CEP295, CEP55, CEP57L1, CEP89, CERCAM, CFAP141, CFAP157, CFAP206, CFAP251, CFAP418, CFAP58, CFAP65, CFB, CFL2, CFLAR, CGN, CGNL1, CHCHD7, CHIC2, CHMP2A, CHRM3, CHRNA1, CHRNA5, CHRNB4, CHRND, CIB1, CIB3, CIP2A, CKAP5, CLCA2, CLCA4, CLCN5, CLCN6, CLDN11, CLDN18, CLDN2, CLDN23, CLDN3, CLDN4, CLDN7, CLDN9, CLEC2A, CLEC4F, CLEC5A, CLIC2, CLIC5, CLMB, CLTB, CLUL1, CLXN, CMKLR2, CMTM4, CMTM7, CMTR2, CMYA5, CNGA1, CNKSR2, CNNM1, CNNM4, CNOT12, CNP, CNR1, CNTD1, COBL, COBLL1, COG3, COL16A1, COL17A1, COL4A5, COL6A2, COLEC12, COLQ, COMMD4, COMTD1, COPRS, COQ7, CORIN, CORO1B, CORO2A, CORO2B, COX6B2, CPAP, CPEB3, CPPED1, CPZ, CRB3, CREB5, CRIP1, CRIP2, CRK, CRLF3, CROCC, CRTC1, CRYAB, CRYBG3, CRYL1, CSDE1, CSF1, CSF1R, CSPG4, CST6, CTNNA1, CTNNB1, CTNNBIP1, CTNND1, CTNND2, CTSF, CTSV, CTTN, CTXN1, CUEDC1, CUTA, CX3CL1, CX3CR1, CXADR, CXCR2, CYB5D2, CYBRD1, CYFIP2, CYP20A1, CYP24A1, CYTH2, CYTH4, DAAM1, DAB2, DAG1, DAGLB, DAW1, DBN1, DCAF13, DCAF16, DCBLD2, DCHS1, DCHS2, DCP2, DCT, DCTN6, DCUN1D2, DDAH1, DDB2, DDI2, DDIAS, DDIT4L, DDR1, DDR2, DDX60L, DENND10, DENND6B, DFFA, DGKG, DGKH, DHDDS, DHPS, DHRS7B, DIAPH1, DIAPH3, DIO2, DIS3L, DLG1, DLG2, DLG5, DLGAP3, DLL3, DMWD, DNAAF1, DNAAF4, DNAH17, DNAJA4, DNAJB13, DNAJB4, DNAJC18, DNAJC5, DNAJC6, DNAJC9, DOC2A, DOCK4, DOK3, DONSON, DPEP1, DPH1, DPPA5, DPYSL2, DQX1, DRC4, DRC8, DRD1, DRP2, DSC3, DSEL, DSG2, DSP, DTNA, DUS1L, DUSP15, DXO, DYSF, ECSCR, EDA2R, EDNRA, EDNRB, EEF1AKMT1, EEF2, EFCAB11, EFCAB7, EFHC2, EFNB1, EFR3A, EFR3B, EGFR, EHBP1, EHD1, EHD2, EHD3, EHD4, EIF2B2, EIF5, EIF5B, ELAPOR1, ELFN1, ELMO3, ELN, ELOC, EMP3, ENAH, ENC1, ENG, ENKD1, ENO1, ENO2, ENO3, ENOX1, ENOX2, EPB41, EPB41L1, EPB41L2, EPB41L3, EPB41L4A, EPB41L4B, EPB41L5, EPCAM, EPHA2, EPHA3, EPHB1, EPHB2, EPN1, EPOR, EPS8L2, ERAP1, ERBB2, ERBB3, ERBIN, ERC1, ERCC4, ERMN, ESCO2, ETNK1, ETS2, EVA1A, EVI2B, EXOC1, EXOC3L1, EXOC7, EZR, F11R, F2RL1, F2RL3, FAAP20, FABP2, FABP3, FABP5, FAIM, FAM13A, FAM163B, FAM171A1, FAM193A, FAM194C, FAM222A, FAM47E, FANCG, FAS, FASN, FBLIM1, FBLN2, FBLN5, FBLN7, FBP2, FBRSL1, FBXL2, FBXO16, FBXO38, FBXO41, FBXW11, FCAR, FCGBP, FCGR1A, FCGR2A, FCHSD2, FFAR4, FGD1, FGD5, FGFR2, FGR, FHIT, FHL1, FIBCD1, FIGN, FILIP1, FILIP1L, FKBP2, FLAD1, FLCN, FLNA, FLNB, FLNC, FLOT1, FLOT2, FLRT3, FLT1, FLT4, FLVCR1, FMN2, FMNL2, FMNL3, FNBP1, FOXA2, FOXN3, FRMD3, FRMD7, FRMD8, FRS2, FSCN1, FTCD, FUT2, FXYD3, FYB1, FYN, FZD1, FZD2, FZD4, FZD6, GAB1, GAB2, GABRA1, GABRA2, GABRA3, GABRA5, GABRG1, GAD1, GADL1, GAGE1, GAGE10, GAGE12F, GAGE12G, GAGE12H, GAGE12J, GAGE13, GAGE2A, GAGE2E, GALNT10, GALR1, GAP43, GAPDH, GAPT, GAPVD1, GAS2, GAS2L1, GAS7, GBP4, GCA, GCC1, GCLM, GFI1B, GFOD1, GFRA3, GHR, GID8, GINM1, GIPC1, GJA1, GJB3, GJB4, GJB6, GJB7, GJC1, GJC2, GLO1, GLP2R, GLRX, GLUL, GMIP, GNAI2, GNAQ, GNAS, GNB1, GNB2, GNB3, GNB4, GNG2, GP9, GPAT3, GPATCH1, GPBP1, GPBP1L1, GPC1, GPC3, GPC4, GPI, GPR142, GPR156, GPR157, GPR160, GPR173, GPR20, GPR27, GPR50, GPR63, GPRC5A, GPRIN1, GPRIN2, GPX8, GRAMD1A, GRAMD1B, GRAMD1C, GRAP2, GRB7, GRID2IP, GRIK5, GRK3, GRK5, GRPR, GSDMA, GTF2F1, GTSE1, GUCA1A, GYPA, GYPC, HAPLN3, HARBI1, HAS1, HAUS4, HAUS7, HCAR2, HCAR3, HCFC2, HCK, HCLS1, HCST, HDAC8, HEG1, HELZ, HENMT1, HERC2, HERPUD1, HFE, HIF1A, HIF3A, HINT1, HIP1R, HLA-A, HLA-DPB1, HMGCS1, HMOX1, HOMER3, HOXC5, HOXD4, HPS3, HRH1, HS6ST3, HSH2D, HSPB1, HSPG2, HTR1B, HTR7, HTRA1, HUNK, HYCC1, HYCC2, HYDIN, HYI, HYLS1, ICAM1, ICAM2, ICOS, ICOSLG, IFFO2, IFIT5, IFNGR1, IFRD1, IFT122, IGFL2, IGSF11, IGSF23, IKZF5, IL10RA, IL12RB1, IL12RB2, IL13, IL13RA2, IL16, IL17RB, IL1R1, IL21R, IL33R, IL4R, IL6ST, IL7R, ILDR2, ILK, INPP5A, INSR, INTS12, IP6K2, IPCEF1, IQGAP1, IQGAP2, IREB2, IRF2, IRS1, ISLR, ITGA2B, ITGA3, ITGA4, ITGA7, ITGA8, ITGA9, ITGB1, ITGB2, ITGB3, ITGB4, ITGB5, ITGB6, ITGB7, ITGB8, ITK, ITM2A, ITPKA, ITSN1, ITSN2, IYD, JAG1, JAK2, JAK3, JAM2, JAML, JCAD, JMJD4, JPT2, JUP, KANK1, KANK3, KANSL2, KARS1, KATNB1, KATNIP, KCNAB1, KCNB2, KCNH8, KCNJ15, KCNK13, KCNK17, KCNK6, KCNK7, KCNK9, KCNN2, KCNS3, KCNU1, KDF1, KDR, KEL, KIAA1958, KIF17, KIF19, KIF21A, KIF21B, KIF26A, KIF26B, KISS1R, KIT, KLC1, KLC2, KLF9, KLHDC7B, KLHL41, KLHL6, KLHL7, KLK7, KLRC1, KLRC2, KLRF1, KLRK1, KMT2D, KNDC1, KNSTRN, KNTC1, KPTN, KRT75, KRT77, KRTAP25-1, L1CAM, L3MBTL1, LAIR1, LAMA4, LAMC1, LAMP2, LAMTOR1, LAPTM4A, LASP1, LAT, LAT2, LAX1, LCP1, LCTL, LDB2, LDLRAD3, LENG1, LGALS3, LGALS4, LGALS8, LGR6, LHFPL2, LHX6, LIMA1, LINGO1, LIPJ, LMCD1, LMOD2, LMTK2, LMTK3, LNX1, LNX2, LONRF1, LONRF3, LOXHD1, LPAR1, LPAR3, LPAR4, LPIN1, LPIN2, LRCH2, LRP11, LRP12, LRRC15, LRRC26, LRRC34, LRRC45, LRRC69, LRRC7, LRRC9, LRRFIP2, LRRIQ3, LSMEM2, LSR, LTB4R2, LUZP2, LY6K, LYN, LYPD1, LYSET, LYST, LZTS1, LZTS2, MACF1, MADD, MAGI1, MAGI3, MAMDC2, MAP1S, MAP2, MAP2K1, MAP2K4, MAP2K7, MAP3K12, MAP3K21, MAP3K6, MAP3K7, MAP4, MAP4K1, MAP4K5, MAP6, MAPK15, MAPK8IP1, MAPT, MARCKS, MARK2, MARVELD2, MAS1L, MAT2B, MATCAP2, MBP, MC5R, MCAM, MCEMP1, MCF2L2, MCMBP, MCTS1, MDGA1, ME1, MEF2B, MEIOC, MEPCE, MERTK, MET, METAP1, METAP2, METTL15, METTL25, METTL9, MFAP3L, MFSD1, MFSD2A, MGAT4C, MIB1, MICAL2, MICAL3, MICALL1, MICB, MIEN1, MIGA2, MIMS2, MISP, MKLN1, MKRN3, MLF2, MLKL, MLST8, MMACHC, MMP10, MMP15, MMP24, MMP25, MNMIP1, MOAP1, MPHOSPH8, MPHOSPH9, MPI, MPIG6B, MPL, MPP1, MPP7, MPZL1, MPZL2, MR1, MRGPRF, MRNIP, MRPL42, MRPL44, MRPL46, MRPS18B, MS4A1, MS4A12, MS4A14, MS4A15, MSN, MSRA, MTCP1, MTFR1L, MTHFR, MTM1, MTPN, MTSS1, MUC1, MUC20, MVD, MYH11, MYH9, MYL4, MYLK, MYO10, MYO1B, MYO1C, MYO1E, MYO1G, MYO3A, MYO5B, MYO9A, MYOF, N4BP2, NAA35, NAB1, NAIF1, NAMPT, NAP1L2, NAPG, NCAM1, NCAM2, NCK1, NCKAP1L, NCKAP5, NCKIPSD, NCOA1, NCS1, NDC1, NECTIN2, NECTIN3, NECTIN4, NEDD1, NEDD9, NEO1, NEU1, NEXN, NF2, NFE2L2, NFKBID, NGEF, NGFR, NHERF1, NHERF2, NHS, NHSL2, NHSL3, NIBAN1, NIBAN2, NID2, NINJ2, NKTR, NKX2-8, NLGN1, NLGN3, NLK, NLRX1, NMB, NMBR, NME1, NME2, NMT1, NMT2, NMUR2, NOS1, NOTCH2, NPFFR2, NPL, NPNT, NPR1, NPTN, NPTXR, NR2C1, NRAS, NRCAM, NRP2, NRSN1, NRXN1, NSD1, NSFL1C, NT5E, NTNG1, NTNG2, NTSR1, NUDCD3, NUDT16L1, NUDT9, NUMB, NUP35, NUS1, OAS3, OBSCN, OCA2, OCLN, OCM, OCM2, ODC1, ODR4, OGT, OLFM4, OLIG2, OLR1, OPHN1, OPRK1, OR10P1, OR1N2, OR2C3, OR6B2, OR6B3, OR6C6, OR8S1, OSBPL10, OSBPL6, OSBPL7, OSCAR, OSCP1, OSGEP, OSR2, OTOP2, OTULIN, OXGR1, P3H3, PACSIN2, PACSIN3, PAFAH1B2, PAG1, PAIP1, PAK1, PAK4, PAK6, PALLD, PALM, PALM2AKAP2, PALM3, PALMD, PALS1, PANX1, PANX2, PAQR8, PARD3, PARD3B, PARD6A, PARD6G, PARP6, PATJ, PAWR, PCBD2, PCDH1, PCDH17, PCDH7, PCDHA1, PCDHA11, PCDHA12, PCDHA4, PCDHA5, PCDHB1, PCDHB11, PCDHB12, PCDHB16, PCDHB4, PCDHB5, PCDHGA1, PCDHGA10, PCDHGA11, PCDHGA12, PCDHGA2, PCDHGA3, PCDHGA4, PCDHGA5, PCDHGA6, PCDHGA7, PCDHGA8, PCDHGA9, PCDHGB1, PCDHGB2, PCDHGB3, PCDHGB4, PCDHGB5, PCDHGB6, PCDHGB7, PCDHGC3, PCDHGC4, PCDHGC5, PCLO, PCMTD1, PDAP1, PDCD7, PDE3A, PDE4A, PDE4D, PDE9A, PDGFC, PDGFRA, PDHX, PDLIM1, PDLIM5, PDPN, PDZD2, PDZD8, PEAR1, PEBP1, PFDN1, PGAP3, PGCKA1, PGLYRP2, PGLYRP4, PGRMC2, PHACTR1, PHACTR4, PHF20L1, PHGDH, PHLDB2, PHLDB3, PHOSPHO1, PHPT1, PI3, PI4K2A, PI4KA, PIEZO2, PIGB, PIGN, PIGW, PIGX, PIK3AP1, PIK3CG, PIK3R6, PIP4K2A, PIP4K2C, PIP5K1A, PIRT, PITPNM3, PKD2L2, PKN1, PKN2, PKP1, PKP2, PKP3, PKP4, PLAA, PLAUR, PLCB1, PLCB2, PLCD3, PLCD4, PLEKHA4, PLEKHA6, PLEKHA7, PLEKHG3, PLEKHG4, PLEKHG6, PLEKHH2, PLEKHO2, PLIN4, PLPP1, PLPPR5, PLS3, PLSCR1, PLVAP, PLXNA3, PLXNA4, PNCK, PNISR, PODXL, POLE, POPDC1, POU2F3, PPEF1, PPFIBP1, PPIP5K1, PPL, PPM1A, PPM1F, PPP1CA, PPP1CB, PPP1R12B, PPP1R16A, PPP1R16B, PPP1R18, PPP1R27, PPP1R9A, PPP2R1B, PPP3R1, PPP3R2, PPP4C, PPP6R3, PPTC7, PRAME, PRC1, PRDX6, PRIMA1, PRKCA, PRKCE, PRKCH, PRKCZ, PRKD1, PROM2, PROSER2, PRR15, PRR32, PRR7, PRRC2A, PRRG1, PRRT2, PRRT3, PRRT4, PRTG, PRX, PSCA, PSD, PSD2, PSEN1, PSMC5, PSMC6, PSMD9, PSTPIP2, PTAFR, PTCHD4, PTK2B, PTK6, PTPN12, PTPN21, PTPN22, PTPN4, PTPRB, PTPRG, PTPRK, PTPRM, PTPRR, PTPRS, PTX3, PURG, PVALB, PVR, PXDC1, PXK, PYGL, PYGO2, PYM1, RAB13, RAB23, RAB25, RAB26, RAB27B, RAB3B, RAB3GAP2, RAB43, RAB8A, RABEPK, RAD51C, RAD52, RAI2, RALA, RALGAPA2, RAPGEF2, RAPH1, RAPSN, RASA4, RASA4B, RASAL1, RASAL2, RASAL3, RASD1, RASD2, RASGRP1, RASGRP2, RASGRP4, RASSF2, RASSF3, RASSF4, RBM46, RC3H1, RCCD1, RCSD1, RD3L, RDX, RECK, RELL1, REPS1, RET, RFLNB, RFPL1, RFPL2, RFPL3, RGP1, RGS10, RGS14, RGS19, RGS3, RGS7BP, RGS9BP, RHCE, RHD, RHEX, RHOA, RHOBTB2, RHOJ, RHOXF2, RHOXF2B, RIC8A, RIC8B, RIF1, RIGI, RILPL1, RIMBP3, RIMBP3B, RIMBP3C, RIMS2, RIOK2, RIOK3, RIPK1, RND1, RNF114, RNF145, RNF146, RNF149, RNF166, RNF39, ROBO1, ROBO3, ROBO4, ROM1, RP2, RPE, RPEL1, RPGRIP1L, RPIA, RPL36A, RPL36AL, RPSA, RPUSD1, RRAD, RRP12, RRP7A, RSBN1L, RSPH3, RTL3, RTL4, RTN4R, RTN4RL1, RUMY1, RUMY2, RUMY3, RUMY4, RYR2, S100A13, S100A14, S100A16, S100A2, S100A3, S100A4, S100A6, S100A9, SAMD4A, SAMHD1, SAMSN1, SAPCD1, SASH3, SC5D, SCAMP1, SCAMP4, SCEL, SCHIP1, SCIN, SCN1A, SCN5A, SCN8A, SCN9A, SCNN1D, SCNN1G, SCRIB, SCUBE3, SDC2, SDC4, SDE2, SDHB, SEC16B, SEMA3C, SEMA3D, SEMA4B, SEMA4F, SEMA6C, SEMA6D, SERINC2, SERINC5, SERPINB3, SFSWAP, SGCE, SH3BGR, SHANK1, SHANK3, SHARPIN, SHISA6, SHKBP1, SHROOM2, SHTN1, SIGLEC10, SIGLEC14, SIGLEC6, SIGLEC7, SIN3B, SIPA1, SIPA1L1, SIPA1L3, SKAP1, SLAMF6, SLC10A5, SLC12A2, SLC13A3, SLC13A5, SLC14A1, SLC16A1, SLC16A10, SLC16A2, SLC16A3, SLC16A7, SLC16A9, SLC17A5, SLC19A1, SLC19A3, SLC1A5, SLC1A6, SLC22A16, SLC23A3, SLC24A4, SLC26A9, SLC27A1, SLC28A1, SLC2A1, SLC2A11, SLC2A12, SLC2A14, SLC2A2, SLC2A3, SLC30A1, SLC31A2, SLC34A1, SLC34A2, SLC35F5, SLC35G2, SLC36A4, SLC38A5, SLC38A6, SLC38A7, SLC39A10, SLC39A14, SLC39A2, SLC39A6, SLC3A2, SLC40A1, SLC41A3, SLC43A1, SLC43A3, SLC44A2, SLC45A4, SLC46A1, SLC46A3, SLC4A1AP, SLC4A2, SLC4A7, SLC4A8, SLC5A12, SLC5A3, SLC5A6, SLC5A7, SLC6A6, SLC7A14, SLC7A2, SLC7A5, SLC7A6, SLC8A1, SLC9A1, SLC9A2, SLC9A3, SLC9A4, SLC9A5, SLC9B2, SLC9C2, SLCO1A2, SLCO1B3, SLCO4A1, SLCO4C1, SLCO5A1, SLIT1, SLIT3, SLITRK6, SLK, SLX4, SMAGP, SMAP1, SMOC1, SMPD2, SMPX, SNAP23, SNAP25, SNRK, SNTB2, SNTG2, SNX15, SNX32, SNX9, SOCS3, SOCS5, SOD1, SORBS1, SORCS1, SORT1, SOX11, SPAG16, SPANXN4, SPART, SPATA12, SPATA31F1, SPATC1L, SPG11, SPHK1, SPINK13, SPINT1, SPINT2, SPMAP2L, SPN, SPPL2B, SPPL3, SPRED3, SPRYD3, SPTBN2, SRC, SRCIN1, SRD5A3, SRPK1, SRPRB, SRRM3, SSH1, SSH3, SSTR1, SSTR5, SSX2IP, ST8SIA5, STAB1, STAC, STAC2, STAMBP, STAMBPL1, STARD4, STAT2, STEAP4, STIL, STIP1, STK10, STK16, STK17A, STK17B, STOM, STOML2, STOML3, STX18, STX4, STXBP4, STYK1, SUCLG1, SUCLG2, SUGT1, SUMF2, SUPT6H, SUSD2, SVIL, SWAP70, SYCP2, SYK, SYMPK, SYNC, SYNGR3, SYNPO2L, SYPL2, SYT4, SYTL2, SYVN1, TACC2, TACR2, TACSTD2, TASP1, TBC1D10A, TBC1D2, TBC1D24, TBC1D30, TBC1D9B, TBXA2R, TCAF2, TCHP, TCIM, TDG, TDO2, TDP1, TEC, TEDC2, TEK, TEKTIP1, TES, TEX14, TEX9, TGFBR1, TGFBR2, TGM1, TGM2, THBS1, THBS2, THY1, TIAM1, TICAM1, TIGD7, TIMD4, TJP1, TJP2, TJP3, TLN1, TLR4, TM2D2, TM4SF20, TM4SF4, TM4SF5, TMC5, TMED8, TMEM101, TMEM107, TMEM108, TMEM121B, TMEM139, TMEM141, TMEM164, TMEM176B, TMEM183A, TMEM186, TMEM218, TMEM222, TMEM229A, TMEM245, TMEM254, TMEM258, TMEM266, TMEM268, TMEM50A, TMEM63B, TMPRSS15, TMPRSS2, TMTC2, TNFRSF10D, TNFRSF11A, TNFRSF12A, TNFRSF21, TNFRSF25, TNFRSF8, TNFRSF9, TNFSF13B, TNK1, TNNI2, TOGARAM2, TOLLIP, TOM1, TP53BP2, TPD52L1, TPRN, TRAF7, TRAIP, TRAPPC13, TRAT1, TRDN, TREML1, TRIB1, TRIM16, TRIM38, TRIM4, TRIM44, TRIM54, TRIM71, TRIML2, TRIP6, TRMT1, TRMT10B, TRMT13, TRMT6, TRO, TRPM1, TRPM4, TRPM7, TRPV2, TRPV3, TSG101, TSGA13, TSHZ3, TSLIG1, TSPAN15, TSPAN6, TSPO2, TSR2, TSSK4, TTC17, TTC23, TTC7B, TTLL12, TTLL5, TULP3, TWF2, TXNDC11, TXNIP, TYROBP, TYW3, UAP1, UBA3, UBA52, UBAC1, UBALD1, UBAP1, UBASH3B, UBE2A, UBE2B, UBE2C, UBE2D1, UBE2D2, UBE2D3, UBE2D4, UBE2K, UBE2QL1, UBE2S, UBE3C, UBQLN2, UBR2, UBTD1, UCP3, ULBP1, ULBP2, UNC5A, UNC79, UQCC1, UQCC6, USP14, USP15, USP2, USP20, USP21, USP4, USP53, UTP20, UTRN, VAMP5, VAMP8, VANGL1, VASP, VCAM1, VCPIP1, VIL1, VMA22, VPS13B, VPS36, VPS50, VPS8, VSIG4, VTCN1, VWA5B1, VWA7, WAS, WASF2, WBP4, WDFY3, WDPCP, WDR1, WDR12, WDR13, WDR53, WDR6, WIPF1, WWP1, XIAP, XIRP1, XIRP2, XPC, XPNPEP2, XPO6, XRN1, XYLT1, YES1, YIPF1, YIPF4, YOD1, YTHDC1, ZBED3, ZBTB33, ZDHHC2, ZDHHC20, ZDHHC22, ZDHHC5, ZFP41, ZFP90, ZFYVE28, ZGPAT, ZMYND10, ZNF10, ZNF18, ZNF185, ZNF2, ZNF20, ZNF227, ZNF229, ZNF236, ZNF276, ZNF277, ZNF337, ZNF397, ZNF407, ZNF497, ZNF503, ZNF510, ZNF536, ZNF571, ZNF598, ZNF599, ZNF646, ZNF655, ZNF688, ZNF706, ZNF717, ZNF783, ZNF79, ZNF839, ZNG1A, ZNG1B, ZNG1E, ZNG1F, ZSCAN22, ZSCAN29, ZSWIM1, ZSWIM8, ZYX

Column: 41598_2022_14418_MOESM2_ESM.xlsx-Control_nonspecific_interaction-Gene_name
Caption: or high confidence peptides was 1316, 1254, and 1030, respectively (Fig. 3A,B; Supplementary Data **S2**)  Supplementary Information 2
Genes (11): ACTB, FASN, GAPDH, HSP90AB1, HSPB1, HSPD1, KRT1, KRT10, MYH9, S100A6, TUBB

Column: 41598_2022_14418_MOESM5_ESM.xlsx-DrugBank_cancer_targets-Gene_name
Caption: 48 for which investigational cancer drug targeting data existed (Fig. 8D and Supplementary Data **S5**)  Supplementary Information 5
Genes (113): ABCC1, ABCC10, ABCC11, ABCC2, ABCC3, ABCC5, ADAM10, ADAM17, ADAM9, ATP5F1A, ATP5F1B, ATP6V1B2, ATP7A, B4GALT1, BDKRB2, CA12, CALR, CAMK2G, CANT1, CAPN1, CD274, CD40, CD44, CDC42, CDH5, COMT, CPD, CRK, CSF1R, CSK, CTSB, DDR1, ECE1, EEF1A1, EGFR, ENG, EPCAM, EPHA2, EPHA5, EPHA7, EPHB2, EPHB4, EPN1, ERBB2, ERBB3, ERBB4, F3, FGFR1, FGFR2, FGFR3, FGFR4, FOLR1, GPHN, GPNMB, GSR, HK1, HNRNPK, HRAS, HSP90AA1, HSP90AB1, HSPA8, IFNAR1, IGF1R, INSR, ITGAV, JAK1, KRAS, LDLR, LYN, MAP2K1, MAP2K2, MET, MMP15, MMP24, MTOR, MUC1, MUC16, NECTIN4, NT5E, P2RY2, PHB1, PHB2, PPP2R1A, PRKAR1A, PRKAR2A, PRKCA, PROCR, PVR, RAB11A, RAB5A, RAB8B, RAB9A, RAC1, RALA, RDX, RHOA, RPSA, SLC16A2, SLC19A1, SLC29A1, SLC29A2, SLC31A1, SLC36A1, SLC46A1, SLC7A5, SLCO4A1, SQLE, SRC, TGFBR1, TNFRSF10B, USP14, VIM, YES1

Column: 41598_2022_14418_MOESM3_ESM.xlsx-Dendogram-Unnamed_2
Caption: could be placed in specific compartments, with protein IDs being included in Supplementary Data **S3**  Supplementary Information 3
Genes (552): AAK1, ABCB6, ABCC1, ABCC10, ABCC11, ABCC2, ABCC5, ACTN1, ACVR1B, ADAM10, ADAM15, ADAM17, ADAM9, ADCY2, ADCY5, ADCY6, ADCY9, ADGRE2, ADGRG1, ADGRG6, ADGRL1, ADGRL2, ADIPOR1, AFDN, AGRN, AHCYL1, AKR1A1, ALCAM, ALPK2, ALPP, AMIGO2, ANK3, ANO1, ANO6, ANXA1, AP2A1, AP2B1, AP2M1, APLP2, APP, ARHGAP35, ARHGAP5, ARHGEF2, ARL6IP5, ARRB1, ARRDC1, ATP1A1, ATP1A2, ATP1A4, ATP1B1, ATP1B3, ATP2B1, ATP2B2, ATP2B3, ATP2B4, ATP5F1A, ATP6V0A4, ATP7A, ATP8A1, ATP8B1, ATRN, B4GALT1, BACE2, BCAM, BDKRB2, BMPR1A, BMPR2, BSG, BST2, BTN3A1, C1QBP, CA12, CADM1, CAMSAP3, CANT1, CAP1, CAP2, CAPN1, CAPN2, CAPNS1, CARMIL1, CASK, CD151, CD274, CD276, CD302, CD320, CD40, CD44, CD46, CD47, CD55, CD58, CD59, CD63, CD81, CD82, CD9, CD93, CD99L2, CDC42, CDC50A, CDC50B, CDCP1, CDH5, CDIPT, CEACAM6, CELSR1, CELSR2, CEMIP2, CFL1, CHRM1, CLASP2, CLDN3, CLIC1, CLIC4, CLSTN1, CNNM2, CNNM3, CNNM4, CNTN1, COMT, COPB1, CORO1C, CPD, CPM, CPNE1, CPNE3, CRK, CSF1R, CSK, CTNNA1, CTNNB1, CTNND1, CTSB, CTTN, CX3CL1, CXADR, DAG1, DAGLB, DBNL, DDR1, DDX3X, DENND4C, DGKH, DIAPH1, DLG1, DNAJA3, DNAJC5, DPP10, DSC2, DSG2, DSP, ECE1, EEF1A1, EFNA1, EFNB1, EFNB2, EGFR, EHD1, EHD3, EMB, ENAH, ENG, ENO1, ENO2, ENPP1, ENTPD1, ENTPD2, EPCAM, EPHA1, EPHA2, EPHA4, EPHA5, EPHA7, EPHB1, EPHB2, EPHB3, EPHB4, EPN1, EPPK1, EPS15, EPS15L1, ERBB2, ERBB3, ERBB4, ERBIN, ESAM, ESYT1, ESYT2, EVPL, EXOC7, EZR, F11R, F3, FARP1, FAT1, FGFR1, FGFR2, FGFR3, FGFR4, FLII, FLOT2, FLVCR1, FMR1, FNBP1, FNBP1L, FOLR1, FREM2, FZD1, GGT1, GNA11, GNA12, GNA13, GNAI2, GNAI3, GNAQ, GNAS, GNG12, GOLPH3, GOT2, GPHN, GPNMB, GPR39, GRB7, HLA-B, HM13, HMGB1, HRAS, HSP90AA1, HSP90AB1, HSPA8, ICAM1, ICOSLG, IDE, IFNAR1, IFNGR1, IGF1R, IGF2R, IGSF8, IL10RB, IL13RA1, IL17RA, IL17RC, IL1RAP, IL4R, IL6ST, INSR, IQGAP1, ITGA1, ITGA2, ITGA3, ITGA5, ITGAV, ITGB1, ITGB2, ITGB4, ITGB6, JUP, KARS1, KCNN4, KITLG, KRAS, KRT1, L1CAM, LAMP1, LAMP2, LAMTOR1, LANCL1, LCP1, LDLR, LGR4, LIMA1, LIPH, LNPEP, LPCAT1, LPCAT2, LPP, LRIG1, LRP4, LRP6, LRP8, LRRC26, LRRC8A, LRRC8D, LRRC8E, LSR, LY75, LYN, LYPD3, MACF1, MARK2, MCAM, MFAP3L, MFSD2A, MICALL2, MISP, MMP24, MPP7, MST1R, MTDH, MUC1, MUC16, MYO1C, MYO6, NAE1, NAPA, NCKAP1, NDRG1, NECAP1, NECTIN1, NECTIN2, NECTIN4, NEDD4, NEO1, NHERF1, NHERF2, NIBAN2, NOTCH1, NOTCH2, NOTCH3, NPTN, NRAS, NRP1, NT5E, OBSCN, OCLN, ORAI1, P2RY2, P2RY6, P4HB, PALS1, PANX1, PARD3, PARK7, PARVA, PATJ, PCDH1, PCDH7, PDCD6IP, PDE4D, PDIA6, PGAP6, PGM5, PHKB, PICALM, PIEZO1, PKD1, PKP3, PLPP2, PLPP3, PLXNA1, PLXNA2, PLXNA3, PLXNA4, PLXNB1, PLXNB2, PLXNB3, PLXNC1, PNN, PODXL, PPL, PPP1R9B, PPP2R1A, PPP3R1, PPP5C, PRKAR1A, PRKAR2A, PRKCA, PRKCD, PRNP, PROCR, PRSS8, PRUNE1, PTAFR, PTGFRN, PTPN12, PTPRA, PTPRE, PTPRH, PTPRJ, PTPRK, PTPRS, PTPRU, PVR, PXN, QSOX2, RAB11A, RAB13, RAB15, RAB18, RAB22A, RAB25, RAB29, RAB35, RAB3A, RAB3C, RAB3D, RAB4B, RAB5A, RAB5B, RAB5C, RAB8A, RAB8B, RAB9A, RAC1, RAC3, RALA, RALB, RAP1A, RAP1B, RCC2, RDX, RGMB, RHBDF2, RHOA, RHOC, RHOG, RIC8A, RIPOR2, ROBO1, ROCK2, RP2, RPSA, RRAS, RRAS2, RTN4, S100A6, S100A8, S100A9, S100P, SCARB1, SCRIB, SDC1, SDCBP, SDF4, SEMA4D, SEMA7A, SEPHS1, SGCE, SHROOM3, SIDT2, SIGLEC6, SLC12A7, SLC12A9, SLC16A2, SLC16A3, SLC19A1, SLC19A2, SLC1A5, SLC20A2, SLC23A2, SLC26A2, SLC26A6, SLC29A1, SLC29A2, SLC2A1, SLC2A12, SLC2A13, SLC2A3, SLC30A1, SLC31A1, SLC36A1, SLC38A1, SLC38A2, SLC39A11, SLC39A14, SLC39A6, SLC3A2, SLC44A1, SLC46A1, SLC4A10, SLC4A11, SLC4A7, SLC52A2, SLC67A1, SLC6A6, SLC7A1, SLC7A2, SLC7A5, SLC7A6, SLC9A1, SLC9A7, SLCO4A1, SMAGP, SMPDL3B, SNAP23, SNX5, SORL1, SORT1, SPTBN1, SRC, STBD1, STEAP4, STIM1, STK10, STOML2, STX4, STXBP3, SUSD2, SYAP1, SYMPK, SYNE2, SYNM, SYTL1, SYTL4, TBC1D24, TBCD, TCAF2, TES, TFRC, TGFBR1, THBD, TJP1, TJP2, TJP3, TLN1, TLN2, TMED1, TMED10, TMEM63A, TMEM63B, TMEM63C, TMEM65, TNFRSF10A, TNFRSF10B, TPBG, TRPM2, TRPM4, TSPAN14, TTYH2, TYRO3, ULBP2, ULBP3, UNC13B, UNC5B, USH2A, USP14, USP8, VAMP8, VAPA, VASP, VCL, VDAC1, VIM, VIPR1, VTCN1, WASHC2A, WASHC2C, YES1, ZDHHC5, ZYX
